Paper: PMC6839108
Gene lists read by software from the paper's tables and supplementary files (Rummagene). Names were converted to human gene symbols, whatever the organism studied; row order is not kept.

Column: 12711_2019_Article_506.nxml--Closest_gene
Caption: a role in other coat characters in cattle (e.g. white face piebaldism in Hereford [**3**)  Description and LD summary statistics for the candidate structural variants that are most highly correlated with tag SNPs rs451683615 (Chr6 g.64210286A>G) and rs463810013 (Chr6 g.71722665C>T)KCTD8GNPDA2GNPDA3NFXL1GSX2KIT
Genes (5): KIT GSX2 NFXL1 GNPDA2 KCTD8
